Paper: PMC12645586
Gene lists read by software from the paper's tables and supplementary files (Rummagene). Names were converted to human gene symbols, whatever the organism studied; row order is not kept.

Column: RA-015-D5RA07824E-s001.pdf-3-C7
Genes (5): C3, C2, C5, SUPT20H, C4A

Column: RA-015-D5RA07824E-s001.pdf-3-C8
Genes (6): C9, C5, C7, C4A, C3, C6

Column: RA-015-D5RA07824E-s001.pdf-3-C7_1
Genes (6): C5, C9, C7, C12orf57, SUPT20H, C2

Column: RA-015-D5RA07824E-s001.pdf-3-C4
Genes (5): C12orf57, C3, C2, C4A, C9

Column: RA-015-D5RA07824E-s001.pdf-4-C6
Genes (6): C9, C5, SUPT20H, C7, C3, C6
